Paper: PMC7436865
Source: Rummagene, which extracts columns of genes from supplementary tables. Genes are given as human symbols even where the study used another organism, and not in the table's order.

Column: DDR-81-1073-s002.xlsx-Sheet1-Gene_symbol
Genes (88): ABCC1, ABHD2, ADH7, AGR2, AKR1B1, AKR1B10, AKR1C1, AKR1C3, ALDH3A1, CA12, CBR1, CCND2, CDK14, CEACAM5, CEACAM6, CLDN10, COL9A2, CSTA, CX3CL1, CYP1B1, CYP2J2, DEFB1, DHRS3, FAM107A, FAM114A1, FTH1, FTL, GALE, GALNT12, GALNT6, GALNT7, GAPDH, GCLC, GMDS, GPX2, HGD, HLF, HTATIP2, IDS, IL4R, IMPA2, ITM2A, JAG2, ME1, MMP10, MSMB, MT1F, MT1G, MT3, MUC5AC, MUC5B, NQO1, PEX14, PGD, PIR, PPP1R16B, PRDX1, S100A10, S100P, SEC14L3, SIRT3, SLC2A1, SLC7A11, SLIT2, SLPI, SOBP, SPDEF, SRPX2, STEAP3, SULF1, SULT2B1, TALDO1, TCF7L1, TCN1, TFF3, TKT, TMEM45A, TMPRSS4, TNFSF13, TNS1, TNS3, TRIM16, TXN, TXNRD1, UCP2, UPK1B, VPS13D, WNT5B

Column: DDR-81-1073-s001.xlsx-Sheet1-Gene_symbol
Genes (41): ADH7, AKR1B10, AKR1C1, AKR1C3, ALDH3A1, BCL2L13, CA12, CEACAM5, CLDN10, CX3CL1, CYP1B1, CYP2A6, CYP4F11, DHRS3, FAM107A, FAM114A1, FTH1, FXYD6, GPX2, HSPA2, ME1, MMP10, MT1F, MT1G, MT1H, MT1X, MUC5AC, MUC5B, NQO1, PIR, PPP1R16B, PRDX1, S100A10, SLC7A11, SLIT1, SRPX2, TALDO1, TCN1, TRIM16, TXN, TXNRD1

Column: DDR-81-1073.nxml--Gene_symbol
Genes (13): AKR1C2, CLDN10, CX3CL1, FAM114A1, ME1, MUC5AC, PIR, PPP1R16B, S100A10, SRPX2, TRIM16, TXN, UGT1A1
